Paper: PMC4957520
Gene lists read by software from the paper's tables and supplementary files (Rummagene). Names were converted to human gene symbols, whatever the organism studied; row order is not kept.

Column: dvw006.nxml--Gene
Caption: levels were positively or negatively associated with CpG methylation depending on the CpG site (**Table 3**)  1-year PM2.5 as a predictor of CpG probe methylation in a two-particle modelACAP2TMSL3FAM50BSGCE (PEG10)NHLRC1C14orf105UCKL1CD164CATSPERGLZTFL1ZBTB5RXRAATPAF1DNASE2NDUFA13FBXO28TMEM132EENPP2PDLIM5KCNC4
Genes (18): ACAP2, ATPAF1, CATSPERG, CCDC198, CD164, DNASE2, ENPP2, FAM50B, FBXO28, KCNC4, LZTFL1, NDUFA13, NHLRC1, PDLIM5, RXRA, TMEM132E, UCKL1, ZBTB5
